Paper: PMC6028833
Source: Rummagene, which extracts columns of genes from supplementary tables. Genes are given as human symbols even where the study used another organism, and not in the table's order.

Column: 12311_2017_913_MOESM1_ESM.docx-1-Gene
Caption: (clone AH017-3) [15]. Characterisation of the previously unpublished clone, OX3-7, is provided in Fig. **S1**  (DOCX 1.04 MB)
Genes (11): SKOR2 LHX5 POU5F1 WNT1 KIRREL2 EN1 NANOG OLIG2 ATOH1 EN2 PTF1A
